Paper: PMC11081354
Gene lists read by software from the paper's tables and supplementary files (Rummagene). Names were converted to human gene symbols, whatever the organism studied; row order is not kept.

Column: pone.0298774.s012.docx-0-Interventions
Genes (9): MTX1 RHBDF2 OPN1MW CEL TBXT LUM EDNRA CS ADA
